Paper: PMC7496585
Source: Rummagene, which extracts columns of genes from supplementary tables. Genes are given as human symbols even where the study used another organism, and not in the table's order.

Column: AJT-20-2305.nxml--Tissue_and_cellular_process
Caption: transplanted tissue, tolerance, drug‐induced toxicity, transplantation‐associated viral infections (BK polyomavirus, cytomegalovirus, Epstein‐Barr virus) plus 1**2**  List of the 770 genes integrated in the HOT panel and their related pathways. Four groups (Tissue and cellular process, Immune system, Organ specific, Viral infection) and 17 subgroups define the genes. Twelve genes are used for internal reference. Genes can possibly be related to other pathway or involved in several processesNFKB1NLRC5NOD2NOS2OASLOSMRPAX5PDCD1PDPNPECAM1PIK3CDPIK3CGPOU2AF1PPBPPRF1PTPN7PTPRCPVRSELLSELPLGSERINC5SIGIRRSIGLEC5SLAMF6SLAMF7SLAMF8SLPISMAD5SOCS1SOCS3STAT4STAT6TBX21TCF7TCL1ATIGITTNFRSF14TNFRSF9TNFSF14TNFSF18TNFSF9TOX2TRIB1TYK2VCAM1VSIRXCL1/2VIRAL INFECTIONVirusBK large T AgBK VP1CMV UL83EBV LMP2Viral Detection GenesEBI3IFITM3IRF7ISG20JUNMX1INTERNAL REFERENCE GENESABCF1G6PDGUSBNRDE2OAZ1POLR2APPIASDHASTK11IPTBC1D10BTBPUBB
Genes (77): AQP1, BCL2, NLRP3, CASP1, AICDA, ATM, ADORA2A, ALAS1, AIM2, ABCE1, ARHGDIB, BMP4, CFLAR, ABCB1, IFI6, MMRN2, ADAMTS1, ATXN3, BMPR1B, BMP6, TNFSF10, BCL2A1, BDNF, CD82, AGT, CD207, FADD, BATF3, CD38, ARG1, FASLG, AXL, TNFRSF1B, BMP2, BMP7, AKR1C3, BMPER, ERG, GIMAP5, ATF3, ABCC2, VEGFA, CASP3, BCL2L1, BCL2L11, ANKRD1, ENG, ARRB2, BLK, RGS5, FAS, CD47, ADGRL4, TNFRSF4, CASP8, AGR3, BRWD1, AHR, BASP1, BTG2, VWF, VEGFC, ASB15, CASP4, ANKRD22, BMPR1A, BAX, BIRC3, ACVR1, AREG, ADAM8, CD81, XAF1, APOLD1, AGR2, CD44, BATF

Column: AJT-20-2305.nxml--Immune_system
Genes (79): HSP90AA1, FOXP3, IER5, COL4A1, FKBP1A, GEMIN7, GBP4, HDAC6, EEF1A1, DUSP2, HMGB1, IFITM2, FOSL1, CDH13, HAVCR1, EVA1C, FGD2, CDKN1A, COL1A1, ECSCR, EZH2, F3, EPAS1, CGAS, EHD3, IFNAR2, ERRFI1, ISG15, CSF2RB, HIF1A, FOXO1, IFITM1, IMPDH2, CRIP2, INHBC, GBP2, FN1, HYAL1, IFNAR1, HSPA12B, FYN, EGFR, GDF15, COL3A1, COL13A1, EMP3, COL4A3, HDAC3, EDA, HPRT1, DNMT3A, ITGB2, CTNNB1, DNMT1, HYAL2, CLEC4C, IRS1, HK2, IGFL1, DDX50, CTSL, HEG1, IMPDH1, CITED4, EGR1, FOS, CDH5, COL4A5, GBP1, HDC, IFIT1, IGF1R, GNG11, DCAF12, FPR1, CHCHD10, COL4A4, IGF2R, ITGA4

Column: AJT-20-2305.nxml--Unnamed_2
Genes (79): NOTCH2, MAPK11, MMP12, LHX6, PNOC, NR4A1, MARCHF8, P2RX4, NFIL3, MAPK14, MEGF11, KIT, LCN2, PLAUR, PDCD1LG2, NPPA, MAF, MCM6, PROX1, NPPB, OR2I1, PIN1, NOX4, KLF2, LRRC32, LEF1, LYVE1, MALL, PSEN1, KDR, MEF2C, NPDC1, MERTK, MAP3K1, PLAU, LIF, JAK1, PLAT, MEOX1, PPM1F, PRDM1, PSME1, MT2A, MYBL1, LAMP1, PPP3CA, MAPK8, MAPK12, NOS3, PDGFRB, PDGFA, KITLG, MUC1, MAPK13, PADI4, PSME2, MET, LRP2, PLK2, PHEX, MTOR, PALMD, LTBR, MX2, MMP14, NOTCH1, MYC, MMP9, MT1A, PSMB8, LOX, MAPK3, JAK2, PSMB10, PLAAT4, PSMB9, LAYN, KLF4, KLHL13

Column: AJT-20-2305.nxml--Unnamed_3
Genes (80): SRC, TGFBI, RTN4, TGFBR1, RELA, PTGER4, SERPINE1, RPS6, SMAD3, SLC25A15, PTPN6, RASIP1, SLC22A2, TGFB1, SLC19A3, SERPINA3, SMAD4, RORA, TAP1, ROBO4, SMARCA4, SELP, RAMP3, S100A12, S1PR1, SCGB1A1, SOST, SOX7, RAB40C, ST8SIA4, TEK, SEMA7A, THBD, PTGS2, TGFBR2, TANK, STAT5B, S100B, SMAD2, S100A8, RAPGEF5, TBK1, RNF149, SHROOM3, TGIF1, SLC11A1, SP100, THBS1, RPL19, TFF3, TAP2, PTPN2, S100A9, RARRES1, PTPN22, STAT5A, SYK, TGFB2, SP140, RAF1, STAT3, STAT1, RXRA, RHOU, SPRY4, RORC, SLC4A1, SKI, DENND2B, RHOJ, RASSF9, SIRPG, SOD2, SERTAD1, SPIB, RGN, SDC1, RPS6KB1, SLA, PTPRO

Column: AJT-20-2305.nxml--Unnamed_4
Genes (68): UMOD, RUNX1, ABCA1, HNF1A, VMP1, SFTPD, TM4SF18, ZEB1, GATA3, IGFBP1, TRAF6, TMEM178A, MYB, IKZF2, APOE, IL7, WARS1, VCAN, CAV1, MYOM2, TP53, TPMT, NPHS1, PLA1A, MYL9, CD34, TRIM22, NPHS2, EPO, IL6, SFTPB, APOL1, APOL2, IL5, KRT8, TNC, CH25H, TNFRSF1A, LCK, SLC12A3, ARG2, B3GAT1, IGF1, NNMT, LDLR, TIPARP, CETP, SFTPC, IDO1, TNFAIP6, TM4SF1, ALDH3A2, IL12RB1, TFRC, AQP2, FABP1, GAPDH, TIMP1, TRDN, SFTPA2, WNT9A, ALOX15, CRHBP, CSF2, KRT19, FLT3, ACTA2, HSD11B1

Column: AJT-20-2305.nxml--Unnamed_5
Genes (50): ZAP70, IL2, CD72, SELE, NFATC2, CCR7, IFI30, TRAT1, CXCR5, RELB, IL4, ICOS, TNFSF4, CD3E, CD40LG, CD22, TNFRSF17, REL, BLNK, TNFRSF18, IL2RB, CD276, RAG2, LCP2, NFATC1, IL17RA, CD3D, BST2, CD3G, CD4, ICOSLG, GZMB, BTK, CD8B, CD79A, TNFSF8, CD86, CD7, SH2D1A, FCAR, AIRE, CD8A, THEMIS, SH2D1B, CD19, CD247, XBP1, CD274, CTLA4, CD28

Column: AJT-20-2305.nxml--Unnamed_6
Genes (74): IL22, IL18BP, PF4, CXCL5, CXCR4, NFKBIA, CFI, B2M, CCL5, MASP2, CCL18, CCL19, CCR2, C5AR1, IL18RAP, CCL22, CCL15, CXCR3, C5, CX3CL1, CR1, CARD16, CCR1, CXCR6, ANXA1, TNF, CCR6, C1S, CMKLR1, PTX3, ACKR1, CXCL9, CXCL8, MASP1, C3AR1, BCL3, GBP5, MBP, C9, TRAF4, C3, CXCL13, CXCL2, IL17RB, CD14, IL17A, CCL20, CARD8, CXCL10, IL10RA, CFH, CCL13, CD59, CRP, TNFAIP3, CD55, CCR5, CFB, CD46, AOAH, CCR10, CXCL12, CX3CR1, CXCL11, ALOX5, NFKB2, SERPING1, C1QB, IL33R, NFKBIZ, C1QA, CCR4, CCL4, IL18

Column: AJT-20-2305.nxml--Unnamed_7
Genes (78): GZMA, FJX1, GZMK, KLRC1, IFI27, ACVRL1, CCL21, CCL2, FCGR2B, KLRK1, CEACAM3, KLRB1, TLR7, DEFB1, IL1B, CD69, HAVCR2, CXCL14, CD40, CD70, TLR8, CD27, CD24, SAMHD1, TREM1, CTSS, NOD1, BCL6, KLRG1, PSTPIP1, FCER1A, FCGR2A, CD244, TAPBP, CHUK, TLR2, TLR3, CALHM6, GNLY, CSF3, NKG7, CIITA, AGER, ADAMDEC1, FGFBP2, CD2, CD163, CPA3, CTSW, CD6, CXCL16, TLR5, CD1D, CSF1, FCER1G, CD5, IL33, CD96, CD58, TLR9, FCRL2, CD68, KLRD1, GZMH, CD80, FCGR1A, EOMES, CSF3R, CD209, CD74, BTLA, CCR3, CD160, TLR4, CD84, IFNA1, CD48, CD83

Column: AJT-20-2305.nxml--Unnamed_8
Genes (76): MS4A6A, NCR1, KIR3DL1, MS4A7, IL6ST, LAP3, JAK3, INPP5D, LILRB1, IL21, IL27RA, IFNGR2, IL27, LILRB2, IL7R, LTF, KIR3DL2, IL12A, IKZF1, NCAM1, ICAM1, IFNGR1, IL1RAP, IL16, IL13, IL23A, ICAM2, IL1A, IL1R1, IL12RB2, IRF6, IL17F, NFAM1, HFE, IL12B, IL10RB, KLRF1, IL1R2, IRF8, IL23R, IFI44, LTA, IL21R, IKBKB, IRF4, IL17RC, MCAM, LGALS3, IRF1, MICA, LAG3, MPIG6B, IL2RA, ITGAX, LAIR1, IL4R, IL10, IKBKG, IL2RG, LST1, MME, IL1RN, MICB, MRC1, MYD88, MIF, MS4A2, IFNG, MS4A1, IL15, MS4A4A, LY96, IL6R, ITGAM, LILRB4, LTB

Column: AJT-20-2305.nxml--Unnamed_9
Genes (64): SIGIRR, TNFRSF14, SOCS1, SDHA, POU2AF1, TBX21, SLPI, SELL, EBI3, TNFSF9, TNFSF18, POLR2A, OAZ1, PVR, TRIB1, PPBP, OASL, TCL1A, PTPRC, TBC1D10B, TNFRSF9, ABCF1, VCAM1, SIGLEC5, STAT4, SOCS3, NOD2, IRF7, SMAD5, PDCD1, PIK3CD, STAT6, TOX2, PAX5, NRDE2, OSMR, UBB, PTPN7, JUN, TIGIT, TBP, TNFSF14, PPIA, SLAMF7, PECAM1, GUSB, ISG20, MX1, NLRC5, PDPN, PRF1, TCF7, SELPLG, SLAMF8, NFKB1, VSIR, STK11IP, TYK2, SLAMF6, NOS2, IFITM3, PIK3CG, SERINC5, G6PD

Column: AJT-20-2305-s001.xlsx-ProbeAnnotations_NS_Hs_Transpla-Supplemental_Table_B-HOT_Genes_and_References
Caption: the list are given in Figure 2 and in more detail in the Table **S1**  Supplementary Material  Click here for additional data file
Genes (740): SMARCA4, MYL9, C3AR1, LCP2, GZMH, PTPN22, TANK, ARHGDIB, CXCL16, CXCL9, C9, CIITA, SLC25A15, PLAU, IL6R, BATF, DEFB1, MS4A4A, TGFBR2, LCN2, CD3E, NLRP3, ZAP70, PPBP, JAK3, ADAMTS1, IGF2R, IL6, UMOD, IL10RA, BASP1, CD27, STK11IP, FABP1, MALL, DNMT1, IL18, FCRL2, RPS6KB1, THEMIS, RXRA, ISG15, NFKBIA, TRIB1, AGR3, IL12RB2, SPIB, CCR4, FCGR1A, SERPINE1, C5AR1, ALAS1, GZMK, CFI, GZMA, SCGB1A1, PRDM1, ST8SIA4, ATXN3, CEACAM3, HPRT1, SP100, BLNK, LTBR, TNFRSF4, VWF, SLC11A1, PTGER4, GAPDH, FGFBP2, IL1RAP, TEK, MS4A1, CD55, ANKRD22, CD68, ISG20, HLA-DQB1, SLAMF8, TNFSF14, AKR1C3, TRDN, CD244, NOS3, TIGIT, C1QA, MAF, CHCHD10, MTOR, MS4A2, INPP5D, B3GAT1, IMPDH1, IL33, MS4A6A, SLC12A3, OASL, ABCB1, IRS1, VSIR, LAMP1, TNF, NOD1, JAK1, HYAL2, TNC, NR4A1, RORA, BMP6, AGT, DCAF12, B2M, CCL21, ENG, FYN, PLAUR, IFITM3, HLA-DPB1, CDKN1A, DDX50, IKZF2, COL1A1, CASP8, IL10, OSMR, CD38, CR1, KLRG1, TNFRSF17, CD2, RHOJ, PTX3, TLR7, APOLD1, TREM1, MAPK14, PVR, TBC1D10B, CPA3, ITGAX, TIPARP, ITGB2, CLEC4C, MAPK11, MYOM2, SLC19A3, IL2RB, IL7, RAG2, STAT5B, PTPN6, IL33R, NFATC2, MCAM, TLR3, CD3D, LTF, NRDE2, CD3G, COL4A1, AREG, SFTPA2, MBP, TAPBP, ARG1, TAP1, IL12B, S100A12, IGFBP1, IL1R2, NFIL3, TBP, SFTPB, AOAH, CD19, KRT8, PSMB10, IL17A, TRIM22, RGN, IFNGR1, IFITM2, LRP2, IRF6, STAT6, CETP, MICA, G6PD, MX2, LAG3, ANKRD1, PTPRC, CD160, PSEN1, TPMT, RORC, LTB, PIK3CG, TNFSF9, C1QB, TCL1A, HSP90AA1, APOE, IL2RA, MAP3K1, POU2AF1, GATA3, CD74, SLC4A1, DNMT3A, CCL5, AQP1, PTPRO, LEF1, HSPA12B, RELA, SH2D1B, KLHL13, ATM, PAX5, TLR5, HLA-DMB, IL12A, PLK2, IFI30, NPDC1, PIN1, XBP1, LCK, BDNF, HLA-F, CDH5, IL17RA, FLT3, LHX6, CFLAR, CD40LG, LILRB4, MEOX1, PROX1, CD8A, ACVR1, EHD3, SFTPD, MT1A, GDF15, SMAD3, APOL1, IL2, CASP4, HLA-DPA1, SERPING1, KLRF1, GBP4, MUC1, SH2D1A, IL4, TBK1, NPPA, XAF1, EGR1, MET, TNFRSF1A, EEF1A1, TRAT1, GBP1, HLA-B, HAVCR1, ADGRL4, CARD16, NFATC1, BAX, SOD2, ACVRL1, PSMB8, DENND2B, IL10RB, TLR4, CCL15, TGFB2, CD59, BMPR1A, PTPN7, TNFAIP6, HMGB1, IKBKG, COL4A5, RARRES1, ARG2, PDCD1, PDPN, IFNAR2, SERINC5, OR2I1, EPAS1, IDO1, NOS2, PPIA, IL1B, CD7, BLK, LGALS3, HAVCR2, DUSP2, CD81, LIF, HDC, CSF2, FGD2, MAPK8, EGFR, BCL3, IL1R1, CD5, CH25H, EPO, IL17F, IL27, KLRC1, MME, IFNA1, EDA, PLA1A, TFF3, CXCR5, PF4, CGAS, NLRC5, ITGAM, KDR, SFTPC, IFI44, ABCA1, FOSL1, RPS6, NFAM1, SMAD2, RASSF9, IL7R, LDLR, HLA-G, PTGS2, P2RX4, VEGFC, ABCE1, JAK2, NOD2, CCR2, ASB15, BCL6, PDGFA, THBS1, RAMP3, TGIF1, F3, CD6, CTSL, HNF1A, TNFAIP3, ROBO4, IFI27, BCL2A1, LRRC32, ALOX5, LST1, IFNGR2, MMP9, MX1, ITGB6, INHBC, CD163, IGFL1, HSD11B1, CX3CL1, TCF7, MICB, TNFSF10, IL1A, NFKBIZ, PPM1F, IGF1, COL3A1, BATF3, LOX, IL13, KLRB1, CXCL14, VMP1, CD4, CARD8, PLAAT4, TMEM178A, MASP1, LY96, CD207, CASP1, EBI3, PSMB9, SMAD5, HLA-DRB1, HLA-DQA1, IL12RB1, HLA-DRA, BCL2, NOTCH1, MMP12, CCR10, PTPN2, SIGLEC5, GZMB, GNG11, ICOS, CD46, CXCL10, CCL22, FOS, MS4A7, CAV1, ICAM2, CD83, FAS, CCL20, NOTCH2, MT2A, SOCS3, CCL13, CCR7, HDAC6, SELL, SOX7, CTNNB1, IKZF1, PLAT, JUN, CRP, HLA-DRB3, TNFSF4, CD28, IRF7, ALOX15, RAB40C, BMPER, SLPI, SIGIRR, SHROOM3, NKG7, MCM6, VCAM1, IL23R, EMP3, TNFSF8, RTN4, LAIR1, AICDA, GIMAP5, BST2, LYVE1, IFI6, FCAR, RHOU, STAT1, NPPB, TGFBR1, IL16, BIRC3, BCL2L11, LAP3, KLRK1, SDC1, KIR3DL2, NPHS1, KIR3DL1, CCL18, HFE, MAPK12, NCR1, IL4R, CXCR3, C1S, WARS1, TAP2, RNF149, CDH13, HLA-C, HK2, CXCR6, STAT3, FASLG, KLRD1, S100A8, ICAM1, IRF8, IRF4, VCAN, SELE, SRC, CD40, PIK3CD, RUNX1, IFNAR1, CD1D, SP140, SDHA, SLAMF7, AIRE, KRT19, CCL4, CD34, IRF1, KLF2, CTSS, TFRC, AGR2, FOXO1, CD47, PPP3CA, CD84, CD276, FOXP3, LTA, SOCS1, IL21R, PALMD, GEMIN7, ZEB1, CTSW, CD82, BMP7, ARRB2, CITED4, BCL2L1, CXCL13, RGS5, OAZ1, CXCR4, ITGA4, KLF4, TNFRSF9, BMP4, CSF3R, TGFBI, MYC, HYAL1, AHR, SIRPG, TM4SF18, SKI, HLA-A, GBP5, TGFB1, COL13A1, CD79A, PSTPIP1, SELPLG, TLR8, SLAMF6, EOMES, ACKR1, CD48, CD44, CASP3, AGER, SLC22A2, IGF1R, ADAM8, S1PR1, AXL, SPRY4, HEG1, KITLG, IL17RB, LILRB2, IL18RAP, SAMHD1, APOL2, CD58, CD8B, ALDH3A2, TLR9, IL15, TOX2, TNFRSF1B, SYK, FKBP1A, BMPR1B, GUSB, MERTK, HLA-DMA, AIM2, PDCD1LG2, ABCF1, CXCL5, IL22, CXCL11, SLA, CFH, CSF2RB, CD14, FJX1, PADI4, SMAD4, CD69, FCER1G, ANXA1, CD80, CCL2, PRF1, IL17RC, TIMP1, IL2RG, SERPINA3, IL23A, FPR1, ABCC2, MYBL1, IL21, CD22, BRWD1, FN1, SELP, IL1RN, RAF1, BMP2, NFKB1, IER5, TNFRSF14, GNLY, EZH2, KIT, CRHBP, HLA-E, POLR2A, ICOSLG, IFNG, HDAC3, REL, CD24, NOX4, S100B, PSME2, CSF3, CD72, MASP2, RASIP1, CRIP2, VEGFA, TBX21, STAT4, GBP2, PDGFRB, CXCL12, ADORA2A, UBB, MMP14, C3, MPIG6B, FCER1A, ERRFI1, PHEX, MEF2C, S100A9, CFB, CCR1, NNMT, LAYN, IFIT1, IKBKB, CCL19, TM4SF1, CMKLR1, CD247, CALHM6, RELB, STAT5A, ADAMDEC1, CD96, COL4A4, MYB, PSME1, CTLA4, TRAF4, CHUK, PECAM1, FADD, CXCL8, THBD, ATF3, CSF1, MAPK13, CCR6, IFITM1, FCGR2A, CX3CR1, CCR5, EVA1C, CD209, BTK, TLR2, MEGF11, SOST, HIF1A, CXCL2, MAPK3, NPHS2, IMPDH2, ACTA2, CD70, LILRB1, RPL19, MRC1, WNT9A, CD86, TNFRSF18, IL18BP, AQP2, IL6ST, ERG, SERTAD1, ECSCR, CD274, MMRN2, C5, CCR3, TNFSF18, FCGR2B, BTLA, SEMA7A, TRAF6, IL5, NFKB2, NCAM1, MYD88, MIF, BTG2, TYK2, IL27RA, PNOC, RAPGEF5, COL4A3, TP53
